Paper: PMC6534609
Source: Rummagene, which extracts columns of genes from supplementary tables. Genes are given as human symbols even where the study used another organism, and not in the table's order.

Column: 41598_2019_44204_MOESM1_ESM.docx-0-Target
Caption: are currently available, including epidermal skin models, full thickness skin models (FTMs) (Supplementary Fig. **1a,b**)  SREP-18-27962B Supplementary Information
Genes (5): PDK1, SDHA, VEGFA, ZNF410, SLC2A1
